Gene lists read by software from the paper's tables and supplementary files (Rummagene). Names were converted to human gene symbols, whatever the organism studied; row order is not kept.

Genes (5): ERBB3, CEACAM5, ERBB2, TACSTD2, AXL
Column: zgfazz-25-7-468.nxml--Antigen_target
Caption: 在提高ADCs疗效的探索上，联合治疗已初见成效，比如：与抗血管生成药物的联合有可能通过改善肿瘤血管环境来改善ADCs向肿瘤组织的传递；与小分子激酶抑制剂联合可以刺激抗原内化，激活ADC内吞作用和活性；与免疫检查点抑制剂联合，可以上调树突状细胞表达、增加CD8+T细胞浸润等提高免疫治疗的疗效；与其他抗肿瘤药物联合通过互补或协同作用增加有效载荷的活性等[13]。一项入组了66例经铂类治疗失败的卵巢癌的Ⅰ期研究[57]显示，Mirvetuximab Soravtansine（一种人源性抗叶酸受体α单抗与微管抑制剂DM4经可切割接头偶联形成的ADC）联合贝伐珠单抗具有较好的抗肿瘤活性，ORR为39%，中位PFS为6.9个月，特别是在既往未接受过贝伐珠单抗治疗，且既往治疗线数 < 3，伴叶酸受体α阳性的患者，ORR可达56%，PFS达9.9个月；而且≥3级AE发生率低，主要是：高血压（13.6%）、AST升高（6.1%）、ALT升高（4.5%）和血小板减少（4.5%）。BEGONIA研究对ADC联合免疫检查点抑制剂的疗效与安全性进行了探索，初步分析显示DS-1062联合度伐利尤单抗一线治疗未经选择的晚期三阴性乳腺癌的ORR高达74%，≥3级AE仅有4例口腔炎（14%）[58]。遗憾的是，关于SCLC的探索结果并不理想。Rova-T+纳武利尤单抗±伊匹木单抗联合治疗虽然提高了既往治疗失败的广泛期SCLC的有效率，但安全性差，最后以失败告终[49]，后续研究需要针对如何优化联合模式的安全性进行探索。此外，临床前研究发现IMMU-132联合PARP抑制剂治疗三阴性乳腺癌具有协同效果，无论BRCA1/2状态如何，联合方案较单药方案均能提高移植瘤模型的肿瘤退缩率，并延长疾病进展时间[59]。目前进行的有关肺癌的ADC联合治疗的研究如**表 1**  正在进行的有关肺癌的ADCs联合治疗研究Currently ongoing trials for the combination regimen of ADCs with other drugs in lung cancerHER2CEACAM5AXLTROP2HER3

Paper: PMC9346152
